Source: Rummagene, which extracts columns of genes from supplementary tables. Genes are given as human symbols even where the study used another organism, and not in the table's order.

Genes (6): ABCB1, ABCC1, ABCC2, SLC22A6, SLC22A8, SLCO1A2
Column: 1471-2121-14-55-S2.docx-0-Gene_name
Caption: than those of either mice or rats (Additional file 1: Figure S1, Additional file **2**)  Additional file 2: Table S1Comparison of amino acid sequences of transporters  Click here for file

Paper: PMC4234457
